Gene lists read by software from the paper's tables and supplementary files (Rummagene). Names were converted to human gene symbols, whatever the organism studied; row order is not kept.

Genes (11): TNC, MUC16, CPM, CRP, IL1R2, PAEP, LUM, FST, MIF, CCL2, VEGFA
Column: 12014_2019_Article_9235.nxml--Candidate_biomarker
Caption: 87 women (control n = 21; pain control n = 21; endometriosis n = **4**)  (A) Median concentrations and ranges of individual biomarker candidates in serum and P values for comparison of clinical groups in all stages of the menstrual cycle. (B) Analysis by menstrual cycle phase showing significant differences in candidate biomarker levels. P values < 0.05 are considered significant(A)CA125oestradiolprogesteronesICAM1IL1R2MCP1MIFVEGFFSTPAEPLUMTNCCPMCRP

Genes (9): LUM, MIF, VEGFA, TNC, FST, PAEP, CCL2, MUC16, CPM
Column: 12014_2019_9235_MOESM1_ESM.docx-0-Assay
Caption: Promising candidate markers reported in the literature (sICAM**1**)  Additional file 1: Table S1. ELISA assays used with optimal dilutions and intra-assay CVs. Table S2. List of differentially expressed protein identifications from 2D-DIGE profiling. Figure S1. Quality control of tissue lysates and immunodepletion test. Figure S2. Overlaid fluorescent 2D gel images from main 2D-DIGE profiling experiment

Paper: PMC6451201
